Gene lists read by software from the paper's tables and supplementary files (Rummagene). Names were converted to human gene symbols, whatever the organism studied; row order is not kept.

Genes (10): PTPN11 PIK3CB JAK1 CYP17A1 PTPN6 SRD5A1 JAK2 PIK3CA EGFR AKR1C3
Column: fphar-16-1686526.nxml-TABLE_3-Gene_name

Paper: PMC12575309
